Gene lists read by software from the paper's tables and supplementary files (Rummagene). Names were converted to human gene symbols, whatever the organism studied; row order is not kept.

Genes (28): ADM, ADORA2B, AGPAT4, ALDH1A3, ALDOC, CDH3, CHST4, CKMT1B, CNN3, COL17A1, COL5A2, CTSE, DDIT4, FBLIM1, FSCN1, HIP1, HK2, IL1R2, KRT14, KRT16, KRT5, KRT6A, MMP28, PDPN, RHCG, S100A2, SLPI, TFPI2
Column: CAS-110-2806.nxml--Name
Caption: organoids compared with normal bladder tissues (Table 3) or 2D BC cell lines (Table **4**)  Top 30 upregulated genes in dog bladder cancer organoids compared with 2D cell linesCK5TGM2GJB2CK15ANXA6CDH13NDUFA4L2CPCOL5A2IL1R2CDH3CYP1B1AUTS2SEMA3GS100A12CHST4ADORA2BNCCRP1CYP1A1MMP28SCELC9H17orf64EGLN3FADS2GPR115SSPNDKK3LOC100685649ATP2C2FA2H

Paper: PMC6726682
